Gene lists read by software from the paper's tables and supplementary files (Rummagene). Names were converted to human gene symbols, whatever the organism studied; row order is not kept.

Genes (21): ASXL2 ASXL1 CEBPA CALR BCORL1 CSNK1A1 CBL CSF3R CUX1 ETV6 GATA1 DDX41 BCOR DNMT3A ETNK1 FBXW7 FLT3 ATRX GATA2 EZH2 BRAF
Column: 41375_2025_2775_MOESM1_ESM.pdf-2-Myeloid_panel_genes

Genes (21): PDGFRB NPM1 MYD88 NF1 IDH1 KIT PTEN IDH2 MPL KRAS NOTCH1 PDGFRA NRAS GNB1 PRPF8 PHF6 JAK2 IL6R PIGA PPM1D PTPN11
Column: 41375_2025_2775_MOESM1_ESM.pdf-2-Unnamed_0

Genes (20): SMC1A U2AF2 ZEB2 SH2B3 SF3B1 UBA1 SF3A1 SETBP1 WT1 U2AF1 ZRSR2 SMC3 SF1 SUZ12 TP53 RAD21 RUNX1 SRSF2 TET2 STAG2
Column: 41375_2025_2775_MOESM1_ESM.pdf-2-Unnamed_1

Genes (8): DNMT3A TP53 U2AF1 TET2 ASXL1 SF3B1 EZH2 SRSF2
Column: 41375_2025_2775_MOESM1_ESM.pdf-4-Comutation

Genes (9): JAK2 PPM1D SF3B1 SH2B3 TET2 SMC1A DNMT3A PRPF8 ZRSR2
Column: 41375_2025_2775_MOESM1_ESM.pdf-5-Comutation

Paper: PMC12634433
